Paper: PMC13386154
Gene lists read by software from the paper's tables and supplementary files (Rummagene). Names were converted to human gene symbols, whatever the organism studied; row order is not kept.

Column: RAF-25-0176_supplementary_file_5.xlsx-DEGs_Up_CT29_TSCs-gene_name
Genes (758): CYSTM1, CSAG2, GSTT2B, TBC1D3L, FBXO2, FBLIM1, PDGFRL, OLFM4, CIMIP2C, MRPL23, NBPF20, TRIM74, CAPN12, CFAP44, DEPP1, VTCN1, MATN2, FXYD3, NEURL2, SPSB4, APOE, FGF18, TMEM229B, HOOK1, RADX, VASN, CARD8, H1-2, ERBB4, SERPINB2, ADH6, LIN7A, NPY1R, PVRIG, COX8C, RPL9, SERPINB5, PSORS1C1, CTSB, PHETA2, ACSM3, LUM, SELENOV, ITGA1, NAPEPLD, NID2, AFF3, SLC66A3, ZPLD1, NLGN1, MAGI2, SEMA5A, MST1R, DDX3Y, HDC, ACAN, CLDN3, TTR, PKDCC, CAPS2, AXL, HDAC10, BCHE, SLC7A10, FGF2, GPD2, LRRC37A, FADS6, SLC12A5, QPCT, TMSB4Y, GJD2, GLIPR1, C5orf63, PLA2G4A, MYCN, SLC39A8, DYNLT2, RPS28, XIRP2, IFT122, RPS4Y1, PAGE4, ACCS, LRRC37A2, PCDH18, STRC, MMP19, TMEM92, AASS, TESK2, HSD3B1, SLC52A1, SLCO3A1, PEX39, LMNTD2, OR2B2, FAM180A, ULBP2, WNT10B, ASMTL, SLC35G2, C6orf141, CSDC2, B2M, IL17RC, ITGB8, TPRN, TMOD1, TRO, TOX, PAK6, VIPR1, LGALS12, CASP14, FGF14, SCARF2, MTURN, PHYHD1, ACER1, SLC6A11, SLC15A1, GPC5, SH3YL1, NPL, PALMD, RTN4RL1, ITGBL1, PI15, HPSE, H2BC18, SEMA3G, SLC4A3, PAIP2B, SCAMP5, DRD4, FMNL3, MT4, IGSF11, PPP1R1C, CCDC54, SIGLEC6, RND3, TRIM73, NLGN4X, TAC3, TMEM134, PNCK, PERM1, CLEC12B, EMB, LRRC20, TMEM62, SRPX, BCAM, UTY, SLC25A41, INHBA, PDCL2, TMEM45B, CD81, SIGLEC5, EFHD1, ENPP1, ERAP1, FBP1, CDH7, NGB, NRK, FXYD6, PRRG4, COL5A2, FGF17, CITED4, GNG11, NALCN, ANGPTL5, XCR1, YPEL2, ENOX1, COL4A6, SAMD5, HSFY1, CYS1, MRGPRF, DHRS2, CCDC180, PHYH, CCND2, ARID5B, IDNK, TMEM278, FAM110A, H2AC18, SGK2, NPTX1, STAT5A, ASCL2, SORBS3, TMEM119, C4A, LY6G5C, ARHGAP40, FEZ1, ARHGEF10L, ZNF804A, HCAR3, ANKRD65, ARMC10, MAGEB2, PRAMEF19, PHOSPHO1, SLC67A1, KCNF1, IVD, MYCL, CLU, RNF222, ADGRV1, GNA15, TBC1D30, ZFP36L2, MGME1, SCARA3, CLDN1, SLC60A1, HMGA2, DLX4, HRCT1, RAB40B, DCAF12, ALOX15B, VWDE, ARHGEF3, PEG10, DNAAF4, PON3, PLA2G2A, KLB, OMG, ADAMTS3, NAPRT, SMAD6, PWWP3B, RNF157, MARCKS, IER5L, CCDC80, PRICKLE2, EPHX3, DECR1, KCNH7, CCDC149, TRPC4, S1PR1, ATP8B4, HSF5, KCTD14, PLAUR, ITIH5, TEX14, CYP2S1, ZSCAN10, EBF4, SMTNL2, NOTCH2NLA, NPSR1, ACTC1, MGAT1, DPYSL5, KDM5D, CTH, PCDH10, TP53AIP1, SLC16A2, PTGER3, RPLP2, CREB3L3, BTG2, LRRC61, ACE, HSD17B14, TSPAN13, TMEM232, ANKH, CDH15, CHRM5, ALPK2, SLC7A3, CTXND1, GSTT2, PLIN2, ANO1, GLIS1, CUL7, SLC17A5, HR, CLYBL, CFAP57, NFATC4, NEFM, SUMF1, HLA-G, AGPAT2, LGALS9, MCOLN2, PTHLH, VCY, YPEL4, TGIF1, LMX1B, MFSD2A, OR2B6, PTGIS, WDR86, ANGPT4, SV2A, FAM3D, C1QL3, RASL11B, TACSTD2, SLC18B1, VCY1B, UPK2, EFEMP2, LRRC32, TNNT3, NBPF14, SPMIP6, CLEC7A, CDK14, PMP22, STARD5, TIMP3, TMEM217, ADGRF1, NCCRP1, MAGEC1, PLXDC2, PAGE2, FOSB, ARL17A, ARL8A, BSND, MXD4, GPR162, H1-8, DSG4, STK32B, STARD8, WNT1, LRRTM4, SPRY3, CACNG4, H2AC19, MISP, F5, AFAP1L2, COL4A5, OLFML1, GFY, PLEKHB1, BMP4, SELPLG, ASIP, CA12, BTBD19, PTGER4, ELOVL2, VWCE, IRS4, SMC1B, HLA-A, HOMER3, PHLDA2, CALCR, CGREF1, ANGPT2, LUZP2, SLN, ENTREP1, AKR1B15, MAGEB1, HEY1, BMP5, EBI3, FRAS1, EFNB3, CXCR6, SELL, BTN3A2, ZNF488, SYT8, ESAM, CMYA5, PRRX2, RLBP1, MAP1LC3A, IL31RA, TMEM8B, TMEM266, PLAC9, SPTLC3, FBXO6, LAYN, FKBP10, WNT4, VCX3B, WNT7A, PNPLA2, PALM, PLAAT5, FHL1, APOBEC3D, FKBP11, CYP2J2, GPRASP2, FKBP7, USH1G, GSTM2, PTPN21, METTL27, KCNJ13, PTCHD1, STMP1, BCAT2, IGFBP3, NOTCH3, CAPNS2, MOXD1, SORBS2, DGKB, NUPR2, MAPK8IP1, BMF, DIO2, C2orf66, TAC4, HDX, SERPINE1, MELTF, ZFY, TP53I11, RBM44, P2RX4, TLE2, EGR3, SGSM1, HBEGF, ANKRD53, FOXO4, CDKN1C, SOX7, RHOV, NLRP12, LRFN5, TMPRSS6, UCP2, SELENOM, KCNK3, XCL1, THSD1, NCF2, TMTC1, ARHGEF28, ZSCAN18, CCDC62, BAZ2B, CITED2, PLAGL1, SOX9, NRN1, WLS, PAPSS2, KRT80, PMEL, TP63, ADGRE2, ARL17B, TRPM5, DHRS9, ISG20, SIGLEC14, TMEM59L, FSTL3, CARD6, ECE1, FZD7, FAAH2, BEAN1, AREG, TBC1D3E, P2RX7, NPW, GAREM1, ASB2, GPX7, PCDH1, SPP1, UNC79, RHOBTB2, UCP1, ZNF711, ELOVL5, LRATD1, SUSD3, SLC27A2, NBPF12, PDGFRB, DEGS2, PRRT2, ITM2A, ACSS1, FABP7, KLHDC8B, SPAG16, SLPI, ARHGAP8, PRKCA, MAGEA4, SAT2, GABRE, TNFAIP3, GSTM3, SLC8B1, DMKN, NBPF19, RARRES1, UCHL1, ANO4, INSL3, CTHRC1, PENK, ZNF703, PLCXD3, SLC30A3, OVGP1, KCNQ1, GPR146, SYCP3, NUDT13, TCL1A, SLC25A42, PAPPA2, SMTNL1, POMZP3, SLC1A6, TRIM56, PCDH11Y, KMO, AGR2, RETSAT, SLC8A1, P3H3, SHOX, LVRN, TGM2, CIMIP5, PTCH2, OR2F1, NMI, GPLD1, SMG8, SCX, CIB4, ACP3, LUZP4, LRRC15, CXCL16, OLR1, FBLN1, GPR68, TSTD1, UGT8, ARHGAP22, CALB2, MAPK13, NUDT19, CYP26A1, CLDN19, PROCR, GAS2, TMC4, FBLN5, SHISA8, FILIP1L, SATB1, USP9Y, MOB3C, COL6A6, SFXN2, FRMPD1, PLEK2, HIC1, CRMP1, SLC2A12, TNFSF12, IFI6, LPCAT2, RNF128, CKAP4, STX11, RBM24, RPS6KA5, VSIR, LYSMD4, ID1, EFEMP1, GLRB, ACHE, SIK1, NTN5, BMAL2, OPN3, TXNIP, RHOXF2B, CROT, RIT2, MMP2, EVC, FGFR3, EIF4EBP3, IP6K3, U2AF1, CTSD, DSG3, OTUB2, CCR3, GSTM1, CRISPLD1, MAP3K20, IRF5, LPAR6, SCCPDH, TNNT2, UBALD2, ADAMTS19, NRTN, SPAM1, CYP21A2, PDGFB, ME1, FBN3, CD59, PRDM1, TTC39A, CBLC, LAPTM5, FOS, DRAM2, WNT8B, TRPS1, SMPD2, ITPRIPL2, NSG1, HES5, MOB2, ALDH1A1, H2BC21, LXN, IL18R1, SOD3, SMIM5, TENT5C, GOLGA8B, TMEM234, SLC25A27, PRSS23, AEBP1, EFNA1, RBP3, PCP4L1, AMIGO2, KLHL31, SCARA5, SMAD9, GIPC2, GARIN1A, CRAT, CCR7, PSG7, KCNS1, CRH, COL6A5, VMAC, FAM156A, TMBIM1, MASP2, RAB19, HYAL1, IGFBP4, HPGD, PNRC1, GALM, CFTR, CD24, B3GNT3, DDO, HAPLN3, ANO9, RASL10A, PAG1, CKMT1B, TMEM44, JADE2, PDCD4, MAN2B2, MET, RPRM, ZNFX1, HLA-B, LMTK1, GLCCI1, DAW1, PAGE2B, SGMS2, P3H2, ERVMER34-1, PKD2L2, BHLHE41, TRIM38, CLCNKA, CORO2A, MICU3, SLC14A1, AIRE, PSMB10, SPHK1, CLEC9A, DHRS3, STAT6, ARL4D, CTBS, GCA, COXFA4L3, CFAP90, TBC1D9, LHFPL6, EXOG, NMRK1, MTMR4, HMGCS2, CCL28, CCNP, SLC39A10, ANXA3, C12orf75, ADAMTS4, CBR1, ADAM22, MLKL, MGST1, SPATA25, TMT1A, GPRASP1, IRF1, ATP1B2, EIF1AY

Column: RAF-25-0176_supplementary_file_6.xlsx-CT29_STB_Up-gene_name
Genes (513): SLC38A4, QPCT, TLCD4, ADSS1, ISM2, TPPP3, LBH, PINX1, AASS, BICD1, FERMT3, GPX8, SPATA25, PRSS57, AEBP1, CSRP2, CEBPD, RHBDL1, HSPE1, ADGRF4, CYP2J2, SPAG4, KIT, RNF157, MYO15A, SPTLC3, FAM13A, PCDH10, PLSCR1, WFDC1, AGPAT2, LRRC37A2, KLRG2, ANKRD33B, ARL15, FSTL1, PYGM, PROCR, SACK1E, RGS2, ITGB8, WNT4, ZFP36L2, HPCAL1, HPN, BAG2, HADH, GABRE, ALPG, PYGL, PYGO1, HAP1, PPP1R14A, IFI6, CTSO, B4GALT6, ARL4D, RASSF2, PAPSS2, FSCN1, BMP4, ENTPD2, C3orf52, EFEMP1, BST1, SLC10A6, CHML, PTPRK, MX1, ARAP3, HES5, ITIH5, THAP3, LAPTM4B, FGFR1, SPDYE16, PCOLCE2, PALM, LMO7, MUC6, EPHX3, RBM24, SLN, ANKH, CA8, GSTM3, SERPINB5, FABP7, SLC15A1, CCL28, KCNK3, SLC12A2, MAN1A1, APMAP, SMTNL2, CLDN6, VGF, DIO2, BAG3, IRX2, WDR19, CCDC80, CHPT1, SLC27A2, C9, DNMT3L, ME3, CCNB1, CXCR6, ASCL2, FCGRT, DUSP9, SLC7A6, MAP3K14, LRRC15, FMNL1, NLRP7, HEBP1, PLTP, GDF11, CCNE1, CTDSPL, OR56A3, FADS6, EGLN3, CTSC, UBXN11, PRAMEF19, HMCN2, PLK2, TMPRSS11E, TMT1A, PARP8, PNCK, TEAD4, MXRA7, SPSB4, EPCAM, CALB2, CACNG4, HPGD, TESC, HSPA4L, UCP2, INHBA, CRYZ, NET1, SELENOM, CCR7, PEG10, KCNMB4, SLPI, ZC2HC1A, FRY, RBP4, NLGN4X, THRB, OPN3, ANO4, CNTNAP2, SORBS3, PMEL, LIN7A, BTG2, SLCO1B3, ZBTB7C, MRAP2, BAMBI, ITM2A, AKR1B15, ALPP, NBPF6, TEX14, RADX, PITPNC1, CDKN1C, PLA2G4A, TMEM91, UTY, NAA11, CXADR, TMPRSS6, WNT7B, S1PR2, CBLN2, S100A6, EFHD1, VOPP1, CCDC62, C3orf49, MYC, PTGR1, FKBP11, SLC1A7, P3H1, TIE1, CLDN3, MAP4K4, DENND2A, PRAF2, TMEM82, RNF128, SLC52A1, SMPDL3B, TMEM37, HKDC1, PI15, IGFBP3, COLEC12, LRRC61, ZNF799, EIF1AY, NAPRT, CSF3R, DAW1, ERVH48-1, SATB1, RASSF6, CYP2U1, PCDH1, DOCK4, SLC18A3, THBS1, FYN, JAM3, PHYHD1, SOX9, NR5A1, THSD7A, COL4A5, TMEM64, NKAIN1, DNAJB13, SPDYE4, SERPINB7, PSMB10, KITLG, ARHGAP28, RGS16, TMPRSS2, MYCBPAP, MUC15, LYSMD4, SHB, LMNTD2, ADAP1, ASAH1, MDFIC, TNNT2, DSC3, KCNK5, ZFY, DEPDC7, LRATD1, ISYNA1, PRSS12, HLA-B, KIAA0513, PLSCR2, DRAM1, SLC4A11, HPRT1, ACTC1, GPRC5B, IL3RA, B3GNT3, UGT8, LRP5, TCIM, EHBP1, ADGRA3, AXL, ADGRL3, TRIM22, INPP1, HSPA1A, EPSTI1, AGPAT5, ANKRD65, ITGBL1, CCDC149, SELPLG, NUPR1, GJA1, LARGE2, NHERF2, MYRF, KCTD14, SLC1A6, CHST4, NR2F2, CATSPERD, CPN2, DDX3Y, BCAM, SLC44A5, BHLHE41, NUDT19, ZNF443, ADAM32, LYPD3, ADGRE2, LAYN, AIRE, TP73, RBM11, BFSP1, GLIPR1, MAPK8IP1, TCL1B, INPP5F, STAT6, IVD, CRYBB2, SORBS2, CD74, TBXA2R, USP9Y, RASL11B, GALM, MAP2K6, SERP2, RPS28, SLC51A, MZB1, PROZ, YJEFN3, S100A4, CYSTM1, ERVMER34-1, U2AF1, CEBPE, HDC, NPC1L1, FILIP1L, THSD1, STON1, DEGS2, RRAD, LAMA3, MMRN2, GCA, NMRK1, CD81, P2RX4, SKP2, RETSAT, KCNIP4, REEP6, ELOVL2, POMZP3, NKD2, ASMT, SCUBE3, PLPP1, MICU3, HMOX1, SLC40A1, MVB12B, PRSS23, FABP5, CROT, FHL1, GAREM1, CFAP57, PAK6, KRT80, TIMP3, ALOX15, SGCB, TMC4, GSTM1, NBPF20, ADORA2B, ZNF233, OSR2, ZDHHC19, OSBPL7, OLFM4, CA12, PSTPIP2, RARRES1, KDM5D, S1PR3, ECI2, CCNP, COL4A6, RPL9, L3MBTL3, PPP1R1C, C11orf96, MATN2, PLEK2, RPS4Y1, BIN1, ACAN, ME1, MET, CCDC85B, DAO, CBLC, CRABP2, ZNF641, VWDE, HSPA1B, SECTM1, SLC8B1, NPW, APLP1, ALDH1A1, CD99, SAMD5, TMTC2, SLC16A1, NLRC4, ELF4, SPR, SEMA6A, NEURL2, HR, CDK5R1, GPR37, PRICKLE2, CDK6, MOB2, KLHL31, F11R, EBI3, ACSS1, TTR, HSPH1, IL17B, TSPAN13, CTBS, DRAM2, SRRM4, AKT3, LOXL2, SLC22A11, PKIA, CAMK2N1, SGCE, TP63, MT4, CATSPERG, CLU, CADM1, P2RY11, CITED4, RND3, ATAD3C, GNG11, JAM2, ENPP1, FREM2, LVRN, PLAU, WWTR1, CD101, HSPD1, CHST14, HLA-G, SCAMP5, GNB1L, MMP2, LURAP1L, SMOX, APOBEC3H, CTSB, SLC16A10, TSTD1, RIC8B, TMEM52B, CDK14, METTL27, ALDH1A3, LDHA, CCDC54, GASK1B, ARHGAP8, HCAR2, IGFBP4, CRIP1, IL6, LY6E, GCSH, SCN1B, RBPMS, ZSCAN10, TNFSF12, PTGDR2, MMP19, WNT10A, COXFA4L3, MARVELD3, UBE2L6, ANXA8L1, POLR1G, MLC1, GAS2L3, LRFN5, RILPL2, PPME1, FEZ1, MATK, EMB, NAALADL2, ARMC10, GPD2, RCN3, SLC43A1, RNF223, CHURC1

Column: RAF-25-0176_supplementary_file_6.xlsx-CT29_STB_Down-gene_name
Genes (483): ZNF554, RHNO1, PKHD1, MGAT5B, IL21R, SLC6A3, HFE, MYLK, BTNL9, CSAG1, GMPR, PRDM16, DLX6, PDIA4, HSPA12A, ID4, ZNF439, TRIB3, ADAMTS18, PASD1, ABCA3, ZFP41, DMKN, BLACAT1, TUBG2, MBTPS2, GPAT2, CTSF, DNALI1, LRRC3, AQP11, CPA2, ZBTB33, GREB1, TRIM55, LRP3, HAS1, KLHDC7A, AGO1, SLC25A24, ERVV-2, CYP2D6, SLC25A20, MYO1F, PIK3C2G, MUCL1, FMR1NB, ANKRD33, HTR7, BCL6B, EML1, ADAMTS17, FRZB, CNPPD1, MAGEA1, PXDN, CRCT1, ZNF506, FICD, ZFP42, CCNO, CCDC33, SEL1L, SPON2, CXCR4, UPK1B, MAGEA6, ZNF70, MAPK8IP2, OTOF, GAS6, AADACL3, KLHL38, ZNF14, CCZ1, CTAG2, C5orf58, SLC6A9, RBM41, KDM6A, ZKSCAN7, RAPGEF3, ZBTB18, UGDH, ZNF280B, ZNF556, MPZL2, IL10RA, RGMA, SCIN, DERL3, SLC4A4, SEPTIN3, ETFRF1, KATNB1, PLPP6, ERV3-1, KCNS3, CBX8, SLC16A8, MAGEA12, DLL4, KLHL24, UTS2, DLX5, FASN, HCN4, FOXC2, PDLIM3, FLG, ZNF354A, KRABD2, RASA3, NDN, ST6GALNAC6, OLFML2A, RORC, PDK2, GH2, TUBA1A, RASD2, GPA33, THNSL1, SPSB2, JPH3, TMEM50B, FLYWCH2, DNAJB5, H2BC21, ZNF98, GALC, ZNF232, PJA2, SPRR3, BCL2L10, C19orf84, STOX2, KLK10, LY6D, TMEM176B, POTEF, SDF2L1, HSPA5, HTRA4, RNASET2, CAVIN3, LRRC38, CST2, MAGIX, RPS6KA2, MMP15, BLVRA, DDIT3, HLA-C, ETFB, PCED1B, TMEM121, H1-0, MYH7, PLA2G2F, ZNF737, GPR32, HMGCS1, H2AC25, MEIS3, CACNA1C, EPHB2, SLC6A2, JADE2, MAGEA11, TRPV6, TMEM255B, CYP17A1, XG, LIMCH1, PNMA5, PWP2, ZNF676, FBXW9, CDC6, ADAM12, ZNF696, ZNF423, CSGALNACT2, CIMIP2B, COL5A3, ONECUT1, ISOC2, GRM6, LAIR2, THNSL2, PRR9, ARMCX1, VCX, ALDH1L1, HYOU1, KDM7A, CHM, IRX4, SLC33A1, ZNF624, APBA2, FAM3B, RPL3L, DRC11, SOX8, CSMD1, TC2N, DNAAF11, DNAJB9, FGF1, ACOT1, NR1H4, ZNF571, RNF141, ACVR1B, COL26A1, ERMARD, H2AC11, TENM1, MUC16, TNNI3, MANEAL, ADGRD1, CRYBA2, FAM174B, TSHZ1, FGF21, CPLX1, ZNF354C, KIF12, GARIN1B, POSTN, GPNMB, NPHP4, CIITA, MYEOV, DPPA4, ZFP92, PODXL2, AGAP9, KLRG1, MYH14, PHF21B, MAGEH1, KLC3, RFLNB, PPP1R14C, FTHL17, PSG11, PNPLA3, MYH13, PPP2R2D, HERPUD1, MX2, CT45A1, KCP, AP5B1, GPATCH11, HOXB2, CHRNA9, STEAP3, CD38, CCDC167, MNX1, SEZ6L2, TMEM176A, TCAF2, ACSBG1, LZTFL1, HLA-DPA1, PSG9, ZNF658, FOXA1, CDX1, FBP2, ACVRL1, TIPE1, CBX7, SORCS2, ZNF785, MAGEA3, CALN1, PPP2R2C, CACNA1H, PRMT6, TSPYL5, IBTK, CDON, H2BC18, ZNF391, XKR6, RNASE1, VIPR2, FUT1, ADCY5, CST1, RASGEF1C, CYLD, MANF, SPTA1, TRPM2, SLC26A1, TSNARE1, ZFP57, STARD9, EZHIP, NOS3, CEACAM1, CEACAM5, SEC24D, PGAP3, GOLGA6L7, XRRA1, ZNF879, KCNK13, CELF2, GPR39, HOXB13, PNMA6E, TNNT1, SLC26A2, CFAP74, TSPEAR, AFMID, TIGAR, MISO1, MIEF2, COX7B2, GABRA3, SYT5, CYP4V2, HLA-DPB1, LSM11, ADD2, SDK2, ZNF502, EPG5, GOLGA8A, SPMIP5, ABO, CHODL, ALX4, CBX4, PSG1, PDK3, SYVN1, CALCB, RSAD2, VWF, LRP8, VSIG10L, SBSN, SQLE, ZNF486, ZNF555, NFATC1, ZNF319, HTR2C, CMKLR2, CFAP65, PRSS16, NTN1, SLC8A2, PSG5, SCD5, APOD, MPZL3, PCK2, PHYHIP, KIAA1549L, SLC28A3, DNAI1, ARHGAP19, RIMBP2, MAGEA10, TNFRSF10B, XAGE3, ZNF165, POU6F2, ABLIM2, ZNF578, FREM1, WNK3, SLC35F3, TBCEL, PAEP, CAMK1D, APCDD1, RNF130, COL6A2, SGPP2, ULBP1, TYW1B, ADRA2C, ERVV-1, CRELD2, ZNF528, CSH2, LRCOL1, ESAM, CLDND2, CD44, CST4, SACK1A, SH3TC1, MICA, GZF1, TRANK1, CES1, FCSK, ZNF516, SRCIN1, CLNK, ATP2A2, SLC7A14, SLFN5, MAOA, LGALS13, MYO18B, C1RL, PSG2, MAT1A, ZNF253, FGFRL1, SLC16A11, MSTO1, TXNDC15, SOX17, CD70, CHAC1, YY2, MTNR1B, DNAJB11, DDIT4, HIPK2, CCR4, AJAP1, DACT2, HOXC6, AGPAT4, SEMA4D, FOXM1, UBE2QL1, GTSF1, ANKRD1, PRAME, ACP6, LY6K, SIGLEC11, TNK1, MSMO1, SIMC1, MMEL1, PTGR3, CSAG3, PSG4, TWIST2, TACC2, AOC1, MAGEL2, ARNT2, IDI1, SPOCK1, NQO2, KRT74, HSD17B6, DPPA3, PIWIL3, EBF2, ZNF169, FAM9C, ADM2, ZNF280A, RYR1, LRRC4B, MAGEA9B, AMIGO1, MMP12, ACKR3, PRSS21, WFDC2, LTF

Column: RAF-25-0176_supplementary_file_7.xlsx-DEGs_Enriched_in_CT29_STBs-gene_name
Genes (576): ARL15, RHNO1, DAO, SEL1L, GZF1, PLPP1, EPSTI1, P3H1, P2RY11, HSPE1, CPA2, PROZ, IDI1, CBX4, TNNT1, KIAA1549L, NHERF2, RNASE1, B4GALT6, ATAD3C, MATK, RASD2, ARHGAP19, CSAG1, DNAJB5, CDK6, SLC12A2, LRP5, LSM11, LAPTM4B, H2AC25, PPP2R2D, SACK1E, BAG3, ZBTB33, TMEM64, TMEM50B, C3orf52, HLA-DPB1, FRZB, MARVELD3, UBE2L6, RGMA, SLC25A20, LTF, SPDYE16, IL10RA, CYP2U1, ZNF486, GOLGA6L7, MYH7, HSPA4L, ZNF391, LY6E, SLC35F3, CCR4, BST1, RNF223, TRIM22, SPOCK1, CHODL, PCK2, CIMIP2B, RAPGEF3, ANKRD1, GPX8, H2AC11, SEMA6A, ARHGAP28, MGAT5B, ZNF354A, ADM2, ST6GALNAC6, SGCE, FMNL1, HSPA5, THNSL1, GMPR, CLNK, TC2N, RCN3, RBP4, SPTA1, TMEM82, CCDC167, MAGIX, MX2, LYPD3, ASAH1, BICD1, ERVV-1, PRSS16, ARAP3, IL17B, ALPG, PSTPIP2, FGFR1, GPRC5B, NTN1, STARD9, CD99, SRCIN1, CRYBA2, TCL1B, ISM2, IBTK, MXRA7, CTSO, ZNF571, MMP15, HPCAL1, TEAD4, PLK2, HAS1, ONECUT1, FRY, HKDC1, MYRF, FUT1, ALDH1A3, SKP2, FAM13A, NUPR1, BLVRA, ZNF232, HMOX1, DENND2A, THBS1, KIAA0513, NKD2, SCD5, CHURC1, MISO1, SPDYE4, PHYHIP, MX1, UPK1B, HOXB13, ZNF253, AKT3, KCNK5, MSTO1, UTS2, PRR9, DSC3, ZNF169, SCN1B, GPAT2, DNAJB9, MYC, GRM6, MUC6, KIF12, AP5B1, PIWIL3, ERV3-1, MLC1, COLEC12, TACC2, C1RL, H1-0, ACOT1, ZBTB7C, PLSCR1, RASSF6, GPR37, ZNF443, SEPTIN3, GOLGA8A, SLC38A4, ADAP1, SMOX, MAN1A1, VIPR2, SLC6A9, CHML, LDHA, YY2, ZBTB18, NAALADL2, MMRN2, NPC1L1, SGCB, MBTPS2, DDIT3, TCIM, ADAMTS18, HSPA1A, OTOF, CBLN2, THRB, SLCO1B3, EBF2, ECI2, MYCBPAP, KLRG2, INPP1, SYVN1, S100A4, FMR1NB, RILPL2, HOXC6, SERP2, CAMK1D, TBXA2R, AGPAT4, SMPDL3B, JAM2, PTGR1, DNAJB13, SIGLEC11, ZNF233, TIE1, PINX1, CSRP2, TMTC2, WDR19, SLC43A1, SLC6A2, KITLG, SOX17, ATP2A2, ALOX15, PWP2, KLRG1, LRCOL1, HPRT1, KIT, FOXM1, CCDC33, ACVR1B, SECTM1, KCNMB4, PRSS12, CNTNAP2, NBPF6, ZNF319, ANKRD33B, ZDHHC19, TSPYL5, TIPE1, ZNF280B, C3orf49, FGF1, SBSN, DLX5, HCAR2, LURAP1L, AGO1, DNAI1, COX7B2, FBP2, CHST14, APLP1, ELF4, CRCT1, TESC, CSF3R, DNALI1, FCGRT, VOPP1, CIITA, HSPD1, REEP6, ZNF502, THSD7A, TNFRSF10B, F11R, RBM11, CBX7, PYGO1, GNB1L, PITPNC1, TMPRSS11E, SERPINB7, NFATC1, NLRP7, BAG2, RGS16, MIEF2, FAM3B, CMKLR2, CDC6, SRRM4, POLR1G, MVB12B, SDF2L1, DERL3, KCNIP4, LOXL2, EGLN3, OSBPL7, WNT10A, ABO, TMEM37, HMGCS1, VWF, DRAM1, ADAM32, ZC2HC1A, CD74, SPAG4, INPP5F, ACSBG1, CTSF, PYGL, PRAF2, DNAJB11, SPR, THNSL2, MUC15, PRMT6, CRIP1, SLC10A6, FYN, CLDND2, EHBP1, MSMO1, LAMA3, KCP, TRIM55, CAVIN3, HSPA1B, WNT7B, FERMT3, YJEFN3, TMEM121, PARP8, CSGALNACT2, ADSS1, LRP8, C9, CDK5R1, CCNO, ANXA8L1, ZNF14, HERPUD1, MUC16, CCNE1, GAS2L3, FICD, MAGEA10, NR1H4, MAGEA12, CYP2D6, HTR2C, NAA11, CFAP65, PDLIM3, EPG5, ME3, ZKSCAN7, HTR7, CRYBB2, SLC18A3, SLC6A3, TIGAR, MANF, TXNDC15, DOCK4, JPH3, MYEOV, SLC44A5, CPN2, FLG, ERVH48-1, IL3RA, SPRR3, IRX2, MARCHF8, CCDC85B, HFE, TMEM91, FBXW9, PSG1, PLSCR2, SLC8A2, ADGRA3, SQLE, MAPK8IP2, PPME1, CAMK2N1, GPR32, RNASET2, TUBG2, MYH14, FREM1, ZNF70, UBXN11, PGAP3, MYH13, KDM7A, CTSC, MAP4K4, ZNF624, MRAP2, LARGE2, CHRNA9, PNPLA3, PKIA, CHST4, LZTFL1, HADH, ACP6, PYGM, SLC16A11, ALDH1L1, SLC4A11, GPNMB, PLAU, SHB, CATSPERG, WFDC1, AFMID, GDF11, FREM2, HTRA4, CEACAM5, CELF2, SLC16A10, CYLD, RHBDL1, ZNF506, SCUBE3, SEZ6L2, CATSPERD, TPPP3, PPP1R14A, NR2F2, PRSS57, PLPP6, ZNF799, BCL2L10, MYO15A, PDIA4, GJA1, WFDC2, HAP1, CLDN6, ZNF528, L3MBTL3, GASK1B, CD101, KLHL24, BAMBI, BIN1, CPLX1, TCAF2, ADGRL3, ZNF641, JAM3, CTDSPL, ERMARD, HOXB2, ZFP42, KLHL38, HSPH1, SH3TC1, SLC25A24, POSTN, OR56A3, PJA2, PDK2, AGAP9, KLK10, ISOC2, APOBEC3H, NET1, PTPRK, BLACAT1, AGPAT5, RNF141, SEC24D, NLRC4, CADM1, TRANK1, TENM1, CNPPD1, SLC33A1, TMPRSS2, NR5A1, CCNB1, PLTP, CXADR, SLC51A, MZB1, HEBP1, SLC16A1, DUSP9, MAP3K14, CRABP2, FABP5, SEMA4D, LMO7, OSR2, HYOU1, ISYNA1, RIC8B, ENTPD2, KATNB1, SLC7A6, APMAP, CRYZ, ADCY5, CRELD2, MMEL1, LBH, MAOA, PCOLCE2, FSCN1, CEBPE, ADGRF4, ARMCX1, GPA33, C11orf96, GH2, WWTR1, ZNF165, GCSH, PIK3C2G, ETFRF1, RSAD2, HPN, SLC40A1, ALPP, ADD2, HLA-DPA1, RASSF2, ACVRL1, FSTL1, MYLK, KRABD2, IL6, MEIS3, PTGDR2, POTEF, EPCAM, FASN, FCSK, MAGEA6, SLC1A7, ASMT, MAP2K6, CHPT1, RBM41, DEPDC7, MUCL1, CA8, CEBPD, RRAD, S1PR2, BFSP1, UGDH, KLC3, SLC22A11, RGS2, NKAIN1, TLCD4, RBPMS, SLC26A2, RPL3L, ZFP92, THAP3, ZNF696, SLC4A4, VGF, STON1, CBX8, S100A6, TMEM52B, ADORA2B, CSH2, DLL4, MDFIC, CD38, MYO1F

Column: RAF-25-0176_supplementary_file_7.xlsx-DEGs_Shared_CT29_TSCs_and_STBs-gene_name
Genes (421): PSMB10, ESAM, LRRC4B, HLA-G, FABP7, ARMC10, RADX, SORBS2, PHYHD1, SPSB2, TUBA1A, HMCN2, PRAMEF19, CXCR6, ZNF554, KDM5D, ANO4, IGFBP3, ITM2A, ABCA3, COL5A3, IRX4, PLEK2, EZHIP, ZFP41, H2BC21, MNX1, MET, ULBP1, ITGB8, DAW1, SELENOM, EMB, HPGD, RNF128, PXDN, CCR7, CALN1, DLX6, TRIB3, DMKN, ZNF785, PCDH1, SLC15A1, FGF21, SGPP2, ANKRD33, GARIN1B, PEG10, MMP2, MYO18B, PRDM16, SERPINB5, AKR1B15, AMIGO1, THSD1, TIMP3, CFAP74, CST2, CLDN3, HSD17B6, S1PR3, ADRA2C, LRP3, CCL28, CCZ1, QPCT, RIMBP2, BCL6B, CCDC54, LRRC61, MPZL2, U2AF1, UCP2, ADAMTS17, IGFBP4, MAGEA9B, ENPP1, RNF157, ABLIM2, SORBS3, PKHD1, GNG11, ITGBL1, ERVV-2, ARHGAP8, TP73, CACNG4, SLFN5, PAEP, MMP12, PSG9, CD81, CDON, MATN2, SLC7A14, SPSB4, TSPEAR, SLC28A3, MAPK8IP1, MICU3, DACT2, ARNT2, FGFRL1, H2BC18, SOX8, CLU, SPMIP5, KRT80, FAM174B, BTG2, NEURL2, LRRC15, GAREM1, SCAMP5, RBM24, GSTM3, KLHDC7A, CCDC149, TNNT2, CACNA1C, LYSMD4, PSG2, RYR1, INHBA, PSG11, SATB1, NPHP4, ACAN, UBE2QL1, FOXC2, PRAME, FOXA1, GSTM1, SPTLC3, PHF21B, RPL9, KCTD14, DRAM2, CA12, RND3, PPP1R1C, LRFN5, CYSTM1, GPR39, SIMC1, RPS4Y1, TWIST2, RNF130, AXL, HLA-B, RFLNB, CHM, TSNARE1, MT4, HCN4, PLA2G4A, POMZP3, TRPV6, ADGRE2, TEX14, CROT, BMP4, TNK1, ZFP57, TMEM176A, SPATA25, ARL4D, BCAM, CHAC1, PODXL2, TTR, EFEMP1, AIRE, IL21R, GPD2, LVRN, TNNI3, LRRC37A2, STOX2, STAT6, MAGEL2, DPPA4, AJAP1, PRSS23, GAS6, NPW, AEBP1, EIF1AY, TSTD1, FAM9C, FILIP1L, KCNS3, AQP11, LIMCH1, B3GNT3, TMEM176B, SCIN, TMEM255B, PRICKLE2, CT45A1, SLN, COL4A6, PI15, CXCR4, TP63, USP9Y, STEAP3, RORC, ALX4, EPHX3, BTNL9, ZNF737, GLIPR1, CDX1, DDIT4, PLA2G2F, GTSF1, CD44, CEACAM1, TSPAN13, ZNF555, DNAAF11, PTGR3, NAPRT, APCDD1, RASA3, SAMD5, PDK3, TYW1B, AASS, ACKR3, METTL27, MOB2, MAGEA11, HES5, COL4A5, CTAG2, OPN3, TMPRSS6, OLFM4, FTHL17, CALB2, CDKN1C, KCNK13, PNMA5, NBPF20, DPPA3, VSIG10L, COL26A1, LRRC3, GCA, ME1, NMRK1, SLC16A8, CCDC62, PPP2R2C, RETSAT, CTBS, SPON2, RPS28, XAGE3, SACK1A, PNMA6E, HLA-C, CACNA1H, UTY, MAT1A, GREB1, MAGEH1, DEGS2, CSAG3, ITIH5, CES1, TMC4, LIN7A, PNCK, TBCEL, ZNF516, ZNF676, EBI3, TRPM2, NQO2, ZSCAN10, BHLHE41, ZNF354C, C5orf58, IVD, NOS3, MMP19, SLC1A6, LAYN, RASGEF1C, LRRC38, NDN, KDM6A, PRSS21, ACTC1, ETFB, ZNF423, CYP2J2, SLC27A2, DDX3Y, PMEL, LRATD1, ZNF280A, ALDH1A1, DIO2, XRRA1, SYT5, LY6K, ZFP36L2, CITED4, XKR6, ID4, ZNF578, GABRA3, NUDT19, SDK2, SELPLG, CST1, AADACL3, FLYWCH2, RPS6KA2, P2RX4, SLC52A1, ANKRD65, ERVMER34-1, SLPI, PAK6, PSG5, SLC8B1, XG, KRT74, CDK14, ANKH, HSPA12A, APBA2, GALM, SMTNL2, UGT8, ZNF658, FKBP11, ZNF98, EPHB2, ADGRD1, CFAP57, TMT1A, CYP17A1, LY6D, EML1, CCDC80, HR, HDC, MAGEA3, PALM, COXFA4L3, PASD1, GABRE, CSMD1, CYP4V2, AOC1, MICA, GALC, ZNF556, MAGEA1, POU6F2, MTNR1B, CD70, DNMT3L, PPP1R14C, COL6A2, SLC26A1, RARRES1, KLHL31, LMNTD2, ASCL2, EFHD1, ZNF879, HIPK2, MANEAL, PCED1B, GPATCH11, ACSS1, DRC11, ZFY, CALCB, PCDH10, TSHZ1, OLFML2A, SOX9, LGALS13, PSG4, WNK3, PAPSS2, MPZL3, ADAM12, PROCR, RASL11B, CST4, FEZ1, CBLC, FHL1, ELOVL2, SORCS2, LAIR2, CTSB, KCNK3, VCX, IFI6, TNFSF12, FADS6, APOD, ZNF439, NLGN4X, VWDE, JADE2, WNT4, C19orf84, AGPAT2, CCNP
